Paper: PMC11833670
Gene lists read by software from the paper's tables and supplementary files (Rummagene). Names were converted to human gene symbols, whatever the organism studied; row order is not kept.

Column: CAC2-45-198-s002.xlsx-Supplementary_Table_S2-Unnamed_1
Genes (1293): CFAP90, NAV2, CRISPLD2, KRT3, SPART, TMEM63C, OR6Q1, ZNF280D, KIRREL2, ATP5F1E, NKX2-3, NCAM2, LHPP, NINJ2, ZNF135, DIPK1C, KRTAP10-4, ZCCHC4, MYOZ1, JADE1, CLDN10, TRPC6, CD244, DHX40, ZFYVE21, PCDH9, KIF26A, UBXN11, PCDHA3, ONECUT1, SIK3, TOX3, GRHL2, MXD4, COL5A3, NDRG2, MAGI1, TBC1D16, ACVR1, RABGEF1, PITPNC1, TCEA2, NCKAP5, SHISA3, TRABD2A, FBXL7, PRKAG2, CHRM1, SPRR3, DEFB128, CHST9, CNN2, ELK3, FAM135A, POU4F3, GCLC, LILRA3, FARP1, GOLM1, RAPGEF3, PAQR4, TAP2, TAOK1, LYPD5, SLC39A1, DEPDC7, PPP2R2B, DEFB126, SORCS2, ITGB2, SPNS2, TMEM243, CTNNA3, DNAH3, HLA-DQA1, KIRREL3, TENM4, NEDD4L, BCAR3, TBC1D20, IGF1R, ZIC4, TTC14, PLCB2, VGLL4, HPCAL1, CLDN11, PARP15, CAMSAP2, DNAH12, ADAMTSL3, PGBDF, SHANK2, ZNF804A, LRAT, IRS2, NETO1, SLC37A3, ARHGEF10, NOTCH3, CFAP65, TBX15, DIP2B, C4orf33, TRIM2, PRSS21, FAM163B, C11orf71, ASS1, RIMS3, MYO18A, PPM1L, HHEX, PEDS1, SLFN12, MICAL2, PCDH10, PAX7, HCRTR2, VNN1, RGS6, SPIDR, SHISAL1, SLC9A4, TPH2, ELMO1, ARGLU1, MAB21L4, KCNK17, PWWP2B, SPAG4, PCDHB4, WDR27, OR10W1, MPP4, ZFP28, CACNA1I, SGMS2, TBR1, PRKCA, PDE4D, USP3, SCOC, SIL1, FSD1, ZFHX4, HTN3, OR10K2, SLC60A1, MUC3A, AHRR, SBK1, OTX2, WSCD1, NRN1, CLVS1, NRG4, LIMS1, SEZ6, TPST1, GABBR2, ATP8B4, PDX1, WDR5, SETDB2, RAB37, PCDHAC2, CSDC2, PROM1, BANK1, TRPM8, AQP5, TMEM100, NDUFB6, GAA, ADRB3, FGF19, JTB, NFIX, CACNB1, ARHGAP15, ALG9, CNN1, PARVG, SOX14, PCDHB9, AUTS2, CDX1, PCNX1, ENTREP2, H4C13, CLYBL, ADAMTS12, OR2B11, IDUA, RIMS1, ENAH, EFCAB9, ZC3H12C, TAX1BP1, BEND7, DNAH10, STARD4, PDLIM3, CSMD2, FGFR2, USP42, CAPN13, KHDRBS3, C6, FSHB, KAT7, ICOSLG, CACNA1C, FAT1, TMPRSS9, OLIG3, IGSF21, MDM2, SPRR1B, SFRP1, NPR3, TTC23, NFIB, TEKTL1, TTK, CMTM7, GNAS, ATP8B1, VIPR1, LMO4, TSPAN12, SEZ6L, HM13, TMED9, CYP2U1, VSIR, HLA-E, FARP2, GATA2, NGEF, CDK14, OR2F1, LHX8, SARS2, CD1B, NDUFB5, KRT7, EID2, RAB38, DMRTA2, UGT8, FIP1L1, LMOD1, YAF2, INSIG1, UBE2E1, SARM1, ARL5B, LRRK2, CYTH3, IGF1, BPHL, ALOX5, RALGPS1, HOXA3, CCL2, ZDHHC11, IL6R, FAM117A, MOB2, PCP4, SLC9A9, FAM47E, ROR1, RGS9, CARD11, GREM2, CELSR1, HDAC11, FABP7, RSAD2, SETD5, GALNT7, SYT10, CCDC181, ZBTB18, THEM4, DRD2, PHACTR4, MAML3, CBFA2T3, IVL, PLCXD2, GHSR, PRLR, PPP1R12A, OIT3, OXT, TBXT, LGI1, RETREG1, NLN, TWIST1, PCDHB10, STK36, C14orf39, ST6GALNAC4, NTN4, ZMYND8, OTUD3, WDR45B, EGFR, SLC24A4, MEIS2, FLT1, TAS1R2, TH, HLA-DQA2, DLG2, PTPRJ, PDIK1L, TBX4, PXDN, EIF4E3, AGMO, PGBD1, PKIG, DTNBP1, PACSIN2, TACR3, BLMH, RUSC1, DAAM1, USP37, LRTM2, EXT1, PIK3R6, EPHA8, CYP4F22, PRDM11, SERPINB6, MYOM2, ACSF2, FXYD2, CA8, LRRC37B, CCDC170, ATP8A2, PHLPP2, PRSS56, DNAJB5, MED12L, SRARP, CYP2W1, CRLF1, KIF12, TLL1, ATXN10, CTSB, PEBP4, SYNM, NKX2-5, ISM1, ZNF541, RIMS2, SARDH, STPG3, PDZD2, ANK3, IRF4, BTNL3, CPZ, MTNR1A, SEC63, FGD5, C1QL2, RNF144B, CD44, DST, TPM1, RABGAP1L, HIVEP3, FPR3, PIGN, MAST1, LAMA2, SPOCK3, OSBP2, EFHD1, GATA4, MB21D2, POU6F2, SOCS2, ETV1, TMEM176B, EPB41L1, PCDH8, AXL, ADAMDEC1, DDC, TTC12, CELA2A, SEMA3B, CHAD, NRXN1, PLCG1, SLITRK1, GRIA1, NRG2, SPATA17, UBE2E2, INPP5B, RASA3, ARHGAP8, MAPK8IP1, SCPEP1, PRR27, PDE9A, FOXG1, CTIF, SH3BGR, TP53I13, DLGAP3, FRMD5, GUCY1A1, SLC8A3, EPG5, ZFP57, SACK1E, MAP2K6, FMO1, LRRC4B, TIPE3, MON1A, ATF7, OR5AC2, NPY, CLIP4, FAM120A, RGMB, CDH10, ERBB2, CUX1, ITPA, ZFR2, ADGRV1, PMAIP1, NTN1, CLDN6, SPATS1, ANKRD13B, GPR139, GASK1B, ATRNL1, GLI3, PAQR9, ATP6V1H, SERPINB11, MAGOHB, PTPN13, AADACL2, SPIB, GALNTL5, HERC1, GREB1, SCRT2, ERICH5, TNS3, ROBO1, LINGO1, TASOR2, SIM1, ZNF274, ANKRD45, CYP19A1, HDAC4, TTC9, ENPP3, SLC9A2, GC, SPRED2, WDFY3, YY1, ADCY3, LCE1D, ADCY1, DLGAP1, KCNK6, CDH8, AGAP1, MDH1, STIM1, SPRR1A, TMEM51, TNR, MS4A15, FPR2, TTC7B, SPOCD1, MEGF11, LCN10, PCSK2, AMIGO2, STX1A, PPFIA2, CPAMD8, LTA4H, EYA2, APP, PPFIBP2, RASGEF1B, ATP2C2, IL18, TTLL8, RAB20, PLIN1, TBX10, ABR, LYPD4, CYB5R3, ARL15, OSR1, NKX6-1, ST3GAL3, ASPNAT, DNM3, EGR3, PMEPA1, COL9A2, SPNS3, LDLRAD2, PAPSS2, SREBF2, LRRC4C, ACSL1, ALDH1A2, CPPED1, CHIA, ANTXR1, CD86, RXRA, PNMA8B, ATP6V1C2, LAMB1, PTPRS, MEOX2, ECT2, AQP2, SEPHS2, CNRIP1, EPB41L2, PLEKHA6, STC2, NEBL, YTHDC1, CLASRP, G2E3, CRYGD, NR2F1, RIMS4, CARD14, SLC9D1, PLCH2, PTPRB, RYR2, CRTAC1, DLX5, STX17, S100A6, STK4, B3GAT1, HOXD4, SUPT6H, NTM, RNASE9, ARHGEF3, SLC49A4, CATSPERZ, SH3RF3, GDAP1L1, FBXL5, TLR2, FADS2, COLGALT2, HAPLN3, GAS2, SDC2, SLC1A2, VILL, UEVLD, ALK, PAK4, ALOX12, ZSCAN5A, KCNH7, SPRR2G, TF, PPT2, CPSF2, PLCB1, CMKLR1, HUNK, PRKAB1, TNRC6C, PRMT2, BRSK2, KRT1, CPNE5, NOTCH4, NALF1, PCDHB5, DDAH1, SLC35F3, KHDC1, ARFGEF3, FAR2, CMTM2, LAMP3, VSIG10L, ELFN2, NR3C1, ALDH1A3, CFAP74, KCNK4, ARRDC1, COBL, HK3, DOK4, FAAP24, ASPSCR1, CEP15, DLEU7, CSNK1G2, SIAH2, SAMD7, SLITRK5, KDM2B, DPP6, CD84, KRT75, MAN1C1, MAPK8IP2, MACF1, VMAC, STK11, SLC6A19, LPCAT2, ZNF76, SEMA3G, UPK1A, LMNTD1, GPC6, AQP1, SIRAL2, DBNDD2, SLC22A23, FRMD4B, EYA4, KRABD3, B2M, ARRB1, YIPF5, NCKAP1, CRH, CAPN2, SP9, ADGRF5, SDR39U1, TBX1, RIN3, MLXIPL, TBCD, CD3E, CPA2, TENM2, CDKL2, ASAP1, TAF7L, ERGIC2, HSPA2, BIRC6, PRR15, SPOCK2, TMEM134, HOXD12, SSBP2, RNF43, KALRN, GNG7, PCDHA7, FRK, SYNGR3, RAPGEF4, MNX1, CACNA2D4, SFRP2, DUOX1, ZBTB21, ZNF248, WNT7B, ADGRB1, SEC14L6, UQCC2, ZP2, AOPEP, TIAM1, TMIGD1, KCNK9, NTRK2, KRT72, ANKS4B, NCEH1, MANBA, CHRND, KCNH2, DEPTOR, SORL1, MTA1, TPTEP2-CSNK1E, METTL24, FBXO9, MYLK, PM20D1, RARB, PDK2, BMERB1, TMEM108, KCNN3, TECPR2, CLDN25, ABCA6, GGCT, MUC2, COG3, IL2RA, FMNL2, PSMB8, IGFL1, LCE6A, LRRIQ4, LAX1, BACH2, PIK3R1, SUN1, PPM1E, GPR183, RBM46, MINPP1, IRX4, CYTH1, IL1RN, CADPS, TMC4, KCNK1, PTHLH, CPXM1, CHN1, DIP2C, MECOM, CAMTA1, SHROOM4, DOK7, SULT1C4, KNCN, MCIDAS, SOCS1, NELL2, SPMIP7, CLEC12A, TGFB2, PSCA, SLC19A3, SLC5A5, DNMT3A, CANT1, CFAP210, ADAMTS20, SULT4A1, CTNNA2, GLB1L, SPINT2, PCOLCE2, SOX13, ILRUN, GAS7, DDI2, INF2, RUNX1T1, TCHH, GNAL, RIN2, FBXO34, SLIT2, ORAI1, PIPOX, CLEC16A, MUCL3, PARM1, BHLHE40, KIF26B, NYAP2, DEFB127, IL1RAP, CUEDC1, LAIR1, ARK2C, DOCK9, DPM3, GRXCR1, RHBDD1, GRAMD1B, HAP1, PDLIM1, NCOA3, PTPRN2, PCDH12, PCDHGA9, PROP1, CPEB1, SH3PXD2A, ICA1L, TMC2, CCDC34, CPN1, PADI4, FCRL1, MYT1, WFDC1, OAZ2, SAMD11, PYROXD1, CPEB4, AMZ1, ARSJ, SPATA3, FRA10AC1, EIF2S2, MYO1D, ALDH3B1, BEAN1, MYBPHL, SYCP1, COL5A1, SLC7A14, HYCC1, WT1, TMEM63B, HTT, ENAM, BIN1, ANKRD55, LRMDA, PUM1, CNGA3, VTI1A, ARTN, P2RX3, FBXO47, DAPK2, PCDHGB7, KCNJ6, OSMR, AKAP7, COL14A1, RAD51B, METTL8, ZDHHC2, CAMK1D, NTAN1, LSAMP, LOXL3, KCNMA1, VPS35, SDK2, ANO6, MPPED2, SKOR1, NXPH1, SLC5A3, CCDC141, PLEKHG4B, FSTL4, GNE, CDH13, MARCHF1, HHIP, CCDC60, TULP1, TNFRSF9, VANGL2, OLFM3, INA, CDT1, MARK1, P2RY12, TENT2, NUP93, SCAF11, AGPS, LDLRAD4, TFEC, PALM2AKAP2, BBS2, SRRM4, FRMD4A, BMP6, DBX1, F13B, SLC10A7, ADARB2, CCDC175, MTFR1L, SLC2A13, ZNF469, GPR78, C5AR2, SH3BP4, MALRD1, CLDN16, CHAT, YPEL2, ABLIM1, BEST3, MLLT1, LRRTM4, IGF2, CD1C, CD1A, CLMN, CABP4, SIGLEC5, COL1A1, TMOD3, CFAP299, KAZN, ONECUT2, PDZD9, DIAPH1, TRIM9, PTPRG, ETS1, SLC5A10, MLLT11, PEG3, POLR1A, DENND2B, SSH2, SAMD10, BTN2A2, SLIT3, NELL1, TMCC1, UGT3A2, TFAP2D, IL17REL, CHRM2, DSCAM, CEP20, TNIP3, ARID5B, FILIP1L, SPECC1, ODF2L, SLC6A3, PTPRF, FGF12, SOX11, PLEKHA7, PACC1, ING2, CREB3L1, CHAMP1, MAST4, TP53AIP1, STRBP, TMEM182, MUC19, LY9, PIAS4, RSPO2, RBMS3, HTR1B, SERPINE2, MAML2, NUP107, STK17B, FFAR4, CACNB2, NAGK, SDK1, HDAC9, DHRS12, PCDHGA4, LEMD1, BNIP1, VSX2, MLIP, GJA3, ZSWIM6, PPP2R2A, ACTN4, SIM2, PLAAT5, IRS1, MYO3B, SLC44A2, PLCXD3, ADGRD1, UMODL1, SRD5A3, HTRA1, MCF2L2, NR2E1, SLC9A3, MACO1, TMEM178B, TRAPPC9, RORA, KSR2, IL18R1, TAL1, MSRB3, MYRFL, RAP1GAP, SLC17A9, TUG1, SLAMF6, RASAL2, GDNF, GRIP1, QPCT, EEPD1, ERG, PRKCE, MAD1L1, CYP7B1, LRRC34, MGAT5, AHNAK, CLTCL1, GAB1, GABRA1, PLEKHG1, PAPPA, CCSAP, ABCA8, SPHK2, GDA, HIVEP2, WWC2, ISY1, SHROOM3, SMG6, GRB10, TIMP2, GPR151, PTH2, PCDHA10, ZBTB7B, CLTC, MSI2, FBLN1, CORO1C, COL4A2, RASGRP2, GIT1, FREM2, ZNF395, PCDHA6, PLAGL1, PRDM8, MGAT5B, STK39, DNAH6, PAX6, COL16A1, CEP290, SYK, FNDC3B, ST8SIA6, B3GALT4, ADAM33, GJA4, LUZP1, COCH, MRPL48, IL36A, PAX3, TEX14, PROZ, SLAMF9, MAMLD1, HBS1L, NPSR1, ZNF423, SORBS2, CADM2, PFKFB2, BAMBI, SUB1, SYNE1, WWOX, OPALIN, EIF4H, SENP6, SCN2B, MARK4, SLFN11, VPS37B, CCL16, VWA3B, DERL1, CADM1, GLI2, RAB11FIP1, EIF3H, TBC1D19, NRXN3, KLHL1, WDFY2, DACT1, BLOC1S4, CCDC30, PCDHA12, TCIM, COL23A1, ZNF684, SF3B3, MICAL3, SYBU, ST7L, CPLX2, OLIG1, MAJIN, LHCGR, SCRN1, TCF4, SULF1, FYTTD1, GPRASP3, TAP1, B4GALNT3, PRKCZ, FRAS1, SLC6A2, LCE2A, PGLYRP3, TANGO6, NTNG1, OSGIN2, FOXP1, CACNA2D3, SCN1A, SHISA9, QPRT, STAMBPL1, BTNL2, CPVL, TNFSF4, LTK, SLC6A5, SLC38A1, TRIM37, PRICKLE1, TUBB6, SAP18, NDUFAF6, PSEN1, ADCYAP1, EGFLAM, SYN3, SSR3, SRGAP1, PRRC2C, MYO10, SLCO5A1, PHOSPHO1, HDAC1, EXTL2, ZNF296, ZSCAN12, BAIAP2L2, FAM3B, CAMK1G, WNT9A, VEGFC, CDKN2C, WNT7A, TGFA, MYLK3, BCL2L1, PDZK1, SORBS1, DNAJA4, CEACAM21, TRAPPC12, SEMA6D, TTBK1, ENPP1, PHGDH, SYCN, HOXA9, CA5A, FAIM2, CPXM2, STUM, SCHIP1, DAXX, LMX1B, ESCO2, EML2, SRRM1, IGFBP4, ITGB5, EML5, HNF4A, RBM20, B3GALT5, FAM81A, CEACAM7, CPD, PAQR8, RGS20, WDR25, HSPB9, STAT1, LPIN1, YOD1, PIP4K2B, SPON1, PCDHGA8, FHDC1, UVSSA, BTLA, VPS13C, TAAR2, PXDC1, NAT16, JCHAIN, UGT2B4, HOXB13, INTS10, OBI1, SLC25A4, PARD3, LRFN5, ZNF48, CLMB, CGN, TP63, LOXL1, GRIFIN, HOXC11, SARAF, RPLP1, FSCN2, PSME3IP1, WDR64, RPS6KB1, SKIL, ID4, NXN, CD1D, ARHGEF28, EDARADD, OSCAR, SLC67A2, ZNF471, MEI1, CRPPA, PCNX2, RBPJL, GK5, TMEM26, CUX2, PAX9, NOS1AP, ERGIC1, FBRSL1, PRDM6, ABCC1, LY6K, HMGN1, PIF1, GSTM2, CTNND2, CA12, BICC1, CIDEA, HOXD10, NEUROD1, PKN1

Column: CAC2-45-198-s002.xlsx-Supplementary_Table_S5-Unnamed_1
Genes (1570): KCNJ8, RARB, KNDC1, SRP68, VWA5B2, CORO2B, HHEX, PAX1, KDELR2, HOXA3, KIAA1671, RASEF, TSPAN18, ANK3, ZSWIM6, ADAMTS17, SORCS3, SORL1, KIF5C, MEGF11, SH3D19, SLC49A3, WEE1, EMX2, DSC2, PLEKHF2, NINL, KCNG1, SLC25A37, PRDM6, MACO1, SERGEF, RCAN1, SRGAP3, LAGE3, DLG1, PDE4B, PRKCH, ZNF398, IYD, ITSN1, RHBDF1, RAB20, TAL1, CLMN, BIRC3, TSPAN12, PAX7, IQCJ-SCHIP1, PCDHA12, DIDO1, PACSIN1, SLC45A2, ZDHHC22, MYRF, AQP1, LSM14B, CAPN1, MVP, XRCC3, SLC13A3, CHST3, NHSL3, MGMT, PRXL2A, SCRN1, CNOT12, ARK2C, ELF5, FRMD4B, PRDM16, HAND2, WDSUB1, NOB1, INAVA, CA1, THSD4, COL5A1, STAU2, KRT80, DYNC1H1, LYN, JMJD7-PLA2G4B, NFKBIZ, MRPL30, SBNO2, CDC42EP2, NCAM2, ITGA3, RPTOR, HPSE2, C1orf210, MAB21L1, EHF, IRX6, MLIP, NUP93, NYAP2, SERPINB5, SLC7A4, TICAM2, SLC2A13, ADRA1A, BRWD3, USHBP1, FOXP1, SYNPO2, ACSF3, TIMM44, EGR3, LHX1, GATA3, NELL1, ZP2, VCAN, TTLL11, SMOC2, SLC25A21, HEATR4, RNF144A, ILDR1, TLK1, KIF26B, TRIM2, ST3GAL4, ADAMTS3, KRT23, CACNA1E, PTPRS, NRG4, SCMH1, KRT19, SURF4, SPINT2, FAIM2, TRPC6, CDHR3, BAIAP2, SLC24A4, C12orf56, WWC2, PITX2, GFRA1, PHLDB2, SLC1A2, TECPR2, DNAJC7, SLC15A2, TMEM33, PLIN4, MACC1, DNAAF9, ATP6V0A1, SACS, STX6, RBPMS, MYO7B, FRK, B2M, USP54, ICMT, KRT40, PRIMA1, ST6GALNAC5, ADRB1, C12orf42, BDKRB1, GPR39, PPL, VXN, NRN1, CCDC85C, GNRH2, FOXL2, OAZ2, UNC80, IRS1, HOXA7, SLC8A3, RNF223, ERLN, KLHL27, DCHS1, RAD51B, PAX8, GGT1, WBP1L, DCHS2, LGALS3BP, PREP, DTNB, PLAC1, NHP2, OTUD4, MYT1L, MFSD6, JDP2, ERBB2, GSR, MYOF, EBLN1, SIM1, HOXD11, SSBP2, SIPA1, TBX15, ANXA4, RNF144B, LIMA1, TBC1D2, PMEPA1, MZF1, SOX5, GPR87, GAB1, FGF9, YEATS2, ADH5, OTX2, GLIS1, TGFBR3, MYO3A, KDM2B, AMFR, ERN2, KYNU, PLCXD3, AUTS2, YTHDC1, LCE4A, ADCY9, EPHB4, WDR27, HOXD12, TBX4, EPB41L4B, ABLIM2, RTN4RL1, CACNB2, AFF1, SLC35D4, COL21A1, IFITM1, FBLIM1, GREM2, ADGRB2, CRIM1, ADGRV1, FLNA, EGFLAM, NFIA, SLCO1C1, ADGRG1, ADAMTSL3, KCNB1, NADK, TRPM8, GATA2, LYRM9, LTBP1, RBFOX3, TULP1, JAG1, EPHX2, SEZ6, ASCL2, KIF6, SMURF1, AXIN2, NCKAP5, PKP3, MAPKAP1, DNMT3A, TBX20, PSORS1C1, RAPGEF4, ST3GAL3, GREM1, KIRREL2, SMCO4, DAP, NECAB1, HSD17B12, PTPRF, TRAPPC11, OSBPL1A, HK1, BMPR2, CHRM2, PUM3, JADE1, MOB3B, PLXDC1, LHX9, RECQL5, MYH10, MACROD1, SLC25A13, SNCA, VANGL1, RNF121, CPA5, VIPR1, UBE2L3, CHRM1, MUC20, SPON1, CNN3, PEX14, MTMR3, MYO3B, MAST2, CXCL1, SCFD1, PNKD, BANK1, BOC, RIMS2, SPAG17, MTA1, IGSF9, MYLK, IDH2, EEPD1, MAPK10, CCBE1, RNF19B, PHF20, TACC2, BAALC, BTRC, TTC7B, MYO10, DOK7, SLC38A10, TTC7A, SFRP2, LIMK2, SMYD3, CACNA1A, NANOS1, C1orf116, CNNM4, FAM180A, ST3GAL1, NPLOC4, OSGIN2, ZMYND8, ARRDC2, ZNF385B, NPS, FANCA, CSF3R, ZNF280D, CLDN8, FAM171A1, DLG2, TNFRSF10C, CRLF1, NRROS, DEFB132, GPM6B, CKAP4, POF1B, TANC1, NPHS1, DNAAF19, TMED7-TICAM2, ANKS1B, CRABP1, CLCN3, ACVR1, ITPRID1, ACKR1, ZNF282, C1orf198, TAS1R2, ARID1B, KCNA3, DEPTOR, NFATC1, CEACAM19, TMEM217, PRAME, PDE4D, CASZ1, MYH14, MLC1, RABGEF1, AP2B1, KIAA1549, NKAIN4, NR3C1, PHOX2B, CAP2, CADM2, DKK3, MITF, RASSF10, ANGPT2, NXPH1, PPP1R13L, APP, CHMP4B, TK2, SCN1A, CNTN1, TTLL8, ACAD11, TEX2, STK33, GFPT2, OTUD5, WFDC1, SLCO1A2, AMOT, CCDC181, PPFIBP2, MAGI2, XRCC2, PDZD2, NAALADL2, RPS15A, AXDND1, HDAC11, ST8SIA6, FAP, ZP1, YIF1B, SLC35G2, DENND3, SPRR2G, STRIP1, ZIC4, IGSF5, ROBO2, PGBD5, MRPL16, MAPK4, ABTB2, BCO1, PLB1, AMER2, SIAH3, MKX, DYNLRB2, ASXL1, PI4KA, GRHL2, FBLN1, FLNB, TRIM40, UNC93A, NET1, DCAF5, RAB40C, GAREM1, MGST1, SOX7, CRTAC1, CUX1, BGN, MINK1, RFPL2, USP28, FARP1, C11orf86, CALML5, TDP1, MPPED1, ISG15, WWC1, ZNF740, SCN10A, TDO2, CNST, SETBP1, TCEAL6, IRS4, FOXRED2, SLC20A2, ELAVL2, NUMA1, CCNJL, GFOD2, OBSCN, VAX1, COL4A2, MCHR2, VKORC1L1, AFDN, BTNL9, UBE2Z, ST8SIA3, PPP2R2C, DNAJC17, MAB21L4, DLK2, TMEM108, RAB36, MEGF6, NEK6, GCM2, SORCS1, DBX2, MCCC1, IRX1, TRERF1, SLC17A8, FOXF2, ALKBH1, YARS1, PNPLA8, RBFOX1, SYNPR, PTPN14, CCDC6, TSPAN4, FGGY, SLC4A2, NCOR2, HES2, ACP3, KLHL29, SFI1, TMEM131L, PDSS1, KRT3, RNF114, MAPK8, PPP6R3, PRKAG2, FAM174B, DLGAP2, MCUB, SPHK2, ATP9A, CCNL1, RABGAP1L, SRXN1, SLC6A1, SPATA18, ARHGEF4, SLC13A4, TIAM1, PDE1C, LBX1, ATP2C2, MOK, GON4L, ANO2, RNF150, LIPM, TCIM, ABCC9, NTM, GLI3, BNC1, GRM8, PCOLCE2, ARHGEF28, NUPR1, THNSL2, HEY2, ST18, SLC6A17, ANKRD1, CARTPT, ADIPOR2, STON1-GTF2A1L, ASCC1, MYO1E, CCL22, NPBWR2, MX1, SPTBN2, TTLL5, URB1, ZSWIM5, XAB2, FHL2, EPGN, GNG12, RGS8, ASPG, KCNA4, PDE11A, GALC, TCF7L1, CCDC171, PLPP3, DOCK11, CCDC3, LPCAT2, EYA2, PAQR5, SYBU, CRIP2, UBTD1, SLC39A11, GLYATL2, NRXN2, PPM1E, LRRN4, CNTNAP2, ALMS1, CRYL1, VTCN1, TLE3, NEURL4, SGCB, TRMT44, DNAH5, C9orf152, TENM4, ARHGAP26, ERI3, RHOV, WNT5A, CAPN13, TGFB3, PLXNA2, SLC11A2, FNDC1, TBC1D14, RYR3, DYNC2H1, LPP, LIMCH1, ZNF296, TUG1, NEDD4L, FOXN3, TP63, SUGCT, MACROD2, CLCC1, BMPR1B, ALOX15, FRS2, HSP90AA1, MAML1, DNAJC16, CELSR2, HAUS4, RASSF6, DST, OSMR, ACAP3, MAP3K9, HOXD4, ITPK1, ZCCHC14, CRYM, CDCP2, FAAP24, GREP1, NFYC, PRKDC, DNMBP, BCAS3, IFT122, SYT2, DIRAS2, CHST8, ZC3H7B, SOX6, NOVA1, CACNA1C, MPRIP, PXDNL, NFXL1, COL4A5, ADAMTS16, SGSM2, ETV1, MN1, EDARADD, SLC45A4, DGKG, TPRG1, VWA8, TRPV4, RILPL1, EYA4, ODAPH, BCAR3, GNA13, SLC6A5, MCM5, SIX3, SLCO3A1, C7, EPHB1, ST6GALNAC4, PRLR, GRIP1, TMEM168, MARCHF1, RERE, HLA-DOB, SVIL, SLC12A8, COLEC12, TBATA, SGPP2, PAH, GOLPH3, CRACD, PLEKHA6, PCDHGA4, TNFSF11, SFN, LARP1B, BTAF1, DLX5, SLC4A7, PCDH15, SNX1, MYO9A, GPRIN2, PGAP1, PUS10, IL17REL, BTBD3, CPXM2, OLFM2, POLN, CYB561, SHANK1, SLC6A9, MGP, PITPNB, SEC24D, CAMTA1, EVX2, ESX1, PLEKHH1, MARCHF10, FYCO1, HDAC4, FHDC1, STK3, GALR1, MB, SERPINB6, OSBP2, MCF2L, CDKAL1, IKBIP, AMZ1, GGA2, PARD3, KMT2E, CCDC175, PBX1, PLXNB2, BMP4, LARP4, PAX9, MB21D2, SYN3, TLR5, CNMD, ATAD5, CCN1, NPTN, PACS2, FAXDC2, FGF19, GABBR2, MKLN1, MMP20, PCTP, SBSPON, RMI2, NFIC, CCNY, LRCH3, OSR2, SIPA1L3, LMO3, LPAR3, GRAMD2A, APOBEC4, SLC4A5, HABP2, KIF24, MYH9, C14orf180, GLI2, FGD5, NAPA, CELF2, PIP4K2A, CAMK1G, LRRK1, PLEKHG5, ATOSA, FCHO1, CDKL1, TINAGL1, C1QTNF4, SH3PXD2B, TM4SF1, ADGRL2, LRFN2, MDH2, PRSS36, INTU, TRPC7, YWHAG, CAVIN3, BORCS5, CTNND2, PAX6, CFAP206, SLITRK5, ABAT, PGAP2, CHL1, LPIN1, ENOSF1, CCDC186, EXOC6, EPHB2, KRTCAP3, TRIM37, C2CD2, PRICKLE3, MNX1, EMC8, DLGAP4, GABRA1, CCNA1, CD47, ATP10B, USP2, MAGI1, STXBP5L, SRGAP1, SYTL3, MCF2, ADCY1, PCDHB4, RDX, PPP3CA, MLN, TPK1, MORN1, MEOX2, DOCK1, EML1, SKIDA1, CTNNBL1, ANXA11, PRKCG, ERMP1, CELF4, ZMYND15, TJAP1, EGFR, NSL1, SP5, VAV3, C6orf132, PDZRN3, FADS6, PLEKHS1, KIAA1217, C14orf132, SDCCAG8, AGAP3, RNF145, AOPEP, MAP7, SLC45A1, IL22RA2, CFAP90, PSCA, PYROXD2, PRR5, ICOSLG, RAB6B, NCOA3, TENM3, MSC, TBC1D22B, PCDH9, FAM47E, RPL10, CABIN1, SERTM1, FPR3, KLHDC7A, ITGB2, SOCS1, PCDHB5, CCSER1, TEAD1, MICAL2, PGRMC2, TASOR2, NOL4, SPSB1, BTBD9, GDAP1L1, TMPRSS11F, AP1B1, TRIP6, EXOC3L4, TTC9, DROSHA, KCNK4, CCK, SND1, EML3, RIPOR3, CACNA2D3, ZBTB18, NPY, CLCN4, SPNS2, RAD54B, TMPRSS13, JARID2, RASL10A, NRXN1, FAM24B, MC5R, HTR1B, YTHDF1, NRG1, OPCML, GPR19, EGF, ABI1, TRPV6, HUNK, LARGE1, SMAD1, RBBP8NL, CTNNA1, SERPINE2, MS4A3, ZFP14, EPHA10, ZNF726, FMR1NB, SLC9A3, KRT8, PIK3C2G, CMTM7, TMEM216, COL5A3, PRKCQ, BEND7, KAZN, RIMS1, PTHLH, NR2F2, SLC25A43, DBX1, METTL18, NFIX, PROM2, MARVELD3, PITPNC1, PRICKLE2, SACK1H, SYN2, KIF1A, COLGALT2, YAP1, TMEM40, MSI2, CABLES1, NTSR2, GSE1, GUCA2A, COMMD3, ELOVL5, NRP1, CAPN6, BAIAP2L1, USP18, PIAS2, PPP1R21, MAPK15, SNED1, DAB2, CIROZ, SEPHS2, HHIP, GGACT, RGL2, CD82, COL14A1, DCLK2, ELF3, CLMP, CD244, KCTD1, SOX13, ECT2L, B3GALNT2, EFHC2, CLDN4, AMOTL2, SEPTIN9, PTGER3, RNASET2, POR, LRP5, SMAD2, PACSIN2, FOXJ3, SLITRK1, AGRN, RGS6, PBX4, ZC3H4, MAML3, RAB11FIP5, RANGAP1, UMODL1, CYP3A7-CYP3A51P, FAM167A, WDR25, NTN1, VPS13B, MIOS, CTNNBIP1, PXDN, SVOPL, STMN2, VAC14, KRT18, NAV2, CDH22, CDH18, RIPK4, PTPRZ1, IGF2BP1, FRMD6, SEC63, COPS7A, ZBTB7C, TNS3, TMEM248, KCNJ6, SDR42E1, PALMD, MERTK, RESP18, ZNF718, RBKS, VASN, WWOX, ISLR, COPRS, MPP2, NAGK, PRKCA, PDE5A, UTS2B, CTNND1, ZDHHC7, PCDH8, SQOR, CFTR, PTPRN2, TCF7L2, SH3BP4, CLDN10, CCL16, NKX2-3, SLC17A6, ALDH3B2, STRADA, MSRB2, RYR2, SLC17A7, C16orf95, DIP2C, GAPVD1, LRRC1, KLHL1, BCL11A, SPIDR, UROC1, GPC5, CLDN11, DAAM1, SPTBN1, LIMD1, ATXN7L1, ADGRF5, PABPC4L, SH2B2, CNBD2, EPHA4, CSNK1G2, SHANK3, HEPHL1, RADIL, TRAK1, MATN2, ANKFN1, HOXB13, AJUBA, MYO1B, SHROOM2, SYPL1, ZEB1, HSPA9, TMEM144, CLASP1, LMO7, P2RY6, CTBP2, PIK3AP1, PRKCE, NXN, SLC24A3, TRIM61, DNAJC5B, C3orf52, SACK1F, MICAL3, MREG, CCDC30, EVPL, UBASH3B, KCNMA1, RSPO1, KIAA0319, CRYBG2, ADAMTS12, LTBP3, SF3B3, XIRP2, IQGAP1, TBCD, CABCOCO1, NCAPH2, SYNE2, HOXD9, EFHD1, COBL, DYNC2I1, PTPN12, PRDM2, ASAP2, MTHFSD, HTR1D, ENTHD1, SH2D4A, PRAC1, CELSR1, CUEDC1, CDC42BPB, CC2D2A, SPEG, RB1CC1, ELMO3, RPL5, ETV4, TCERG1L, BCKDHB, ACSL5, FEZF2, TNS2, NIPSNAP2, PIK3CD, SLC44A2, LILRB4, TVP23A, DAB1, CCN4, RABEPK, DMP1, GMEB2, GREB1L, ATP6V1C2, DTNBP1, RGS3, LRP2, BTG4, DOK6, IFI27, PTPN1, SPINT1, NSMCE2, MYORG, STAT2, NKX6-1, METTL8, ZMIZ1, KCTD14, CELF6, ARNT2, BDNF, BAAT, PTPRJ, SDK2, TPGS2, PPP2R2B, ARSB, C5orf46, SNTB1, RUNX1T1, MEIS2, TRPC5, ZSCAN5A, FANK1, ADAM12, LONRF3, CLNK, RREB1, UCHL1, LPCAT3, NTNG2, GTF2IRD1, CDRT4, ARID5B, DIAPH2, FOXI1, RPS6KL1, ADGRA3, MTUS1, UBE2V2, EPB41L3, LRRC27, UNC5C, ODF4, CREB3L2, HIPK2, COA1, RAB27B, TBC1D22A, SCTR, CCDC8, FGF5, LMTK2, DENND2B, PTPRK, LSAMP, HHLA2, ZFP36L1, ATP6V1B2, NNMT, RUNX1, MED21, SLITRK3, PDLIM3, RASGRF2, ARHGAP10, ASAP1, CYGB, TTC12, CDYL2, KIAA1328, PRR23C, TMC4, MYOCD, DAW1, FTO, NCAM1, IRX4, TMCC1, ZNF710, DLK1, SAMD12, TEX14, FILIP1L, ZFYVE21, VSTM2L, SYT7, HOXD10, RASAL2, ABR, DNAJC30, C14orf39, TENT5B, LMOD1, TNFRSF9, ARHGEF38, SHANK2, VWA2, TRPS1, USP6NL, HOXD1, SEMA3F, S100P, IQANK1, RHPN2, AMPH, CHMP4C, TF, CACHD1, RAP1GAP2, NPTXR, PLEKHB1, ARK2N, CEP15, ARL15, PLCB1, EPB41L1, PCDHB7, SHROOM3, PLXDC2, LDHC, TIGD2, AHCYL2, LZTFL1, B3GALT5, PALLD, POU4F2, APBB2, PGC, SHCBP1L, SMARCB1, STX19, PDLIM5, IFT38, ATP8B4, NEDD9, LRAT, GLS, PAX5, CADM1, ZNF507, SIRPA, HOXC13, RFX2, C19orf47, TRIL, BLNK, MAP1LC3A, NFIB, UBE3D, CBLN1, LNX1, THBS1, EPS15L1, HRH1, ESR1, TXNRD2, PLCXD2, GRID2, WNT7B, KIF23, HOXA13, PAK4, SP8, C2CD3, TFAP2B, WDFY2, SEZ6L2, ASB6, RNLS, RASA3, KRT7, PAPSS2, SLC7A8, CYP2W1, C2orf76, LGI1, WWP2, ATF6B, CMYA5, TLL2, SH3PXD2A, SIM2, ITIH5, RORA, MMEL1, EXOC3L2, UPP2, OTOF, UPB1, DYNLT1, TLL1, PUM1, MYO5B, SYCP1, KALRN, GHRL, CIDEA, ZNF787, PHLPP2, EVX1, HOXD13, POU4F3, NLRP4, CD1D, PRICKLE1, HDAC9, LCE2A, EIF3H, SEC14L3, LHFPL2, ACBD4, MUC15, NCEH1, SEMA6D, GPC6, CAPS, HOXD3, COL4A6, TNXB, PLEKHG1, VPS13D, GRIN2A, NGEF, EXPH5, MYO7A, PCDH1, NIPAL1, OBSL1, EXT1, SYNE1, ERG, SPIRE1, RPIA, FERMT2, PXDC1, ADCYAP1, SLC43A2, HOMER2, RAB31, ERBB4, MAP3K8, ECT2, RANBP17, CX3CR1, SLC27A5, CAPG, CEMIP, CHLSN, CNTNAP5, SHB, OCA2, CPVL, FGD6, FLRT2, ALDH1A2, HINT3, ICE1, SORBS2, BMPER, ESRP1, LRIG1, RBM23, ELP4, FRMD4A, FHOD3, IGDCC3, TLN2, ST6GAL1, CLEC16A, ZFHX3, TRIM36, CHRM5, KRT1, ATP8B1, MADD, MEIS3, TPD52, FBXO22, ACBD5, ALOX5, IGF1R, VTI1A, TAFA4, TBR1, ATP13A4, CFAP69, DNAH8, MARCO, DLX4, SDK1, AACS, STEAP4, ZNF135, ARHGAP22, C11orf52, GRB10, WASF3, ASPSCR1, TADA2A, FAM241A, PDGFRL, SLC15A3, DMD, SLC67A2, UBAC2, FILIP1, THRSP, P2RY12, CHD5, PCDHA6, PRRX2, LRP1B, PITPNM3, PLD1, BICC1, ZDHHC11, TACC1, TGM2, SH3RF1, SMIM19, MRTFA, ADARB2, COL9A1, SFSWAP, RPS6KB1, DLGAP3, CAB39L, NEBL, NCALD, SOX17, KLK5, SUN1, CLSTN2, SLAIN1, ZMAT5, TSPAN5, RAB30, FRAS1, SPHKAP, NKPD1, ADM2, EBF2, TMEM45A, C4orf36, TMCO4, ANKRD6, PARVA, RBM47, GAD2, TAF4B, DOCK5, PREX2, NT5DC2, WFDC6, CTXN2, KLHL38, ATXN10, ZBTB38, AGAP1, RBFOX2, AFAP1, SEMA6B, DIS3L2, CPEB1, MAGI3, PLXNA4, ACSF2, FERD3L, TXNRD3, PVALB, GMDS, LDLRAD4, CMBL, ARHGAP24, MAB21L3, CSTPP1, BRF1
